Paper: PMC10640615
Gene lists read by software from the paper's tables and supplementary files (Rummagene). Names were converted to human gene symbols, whatever the organism studied; row order is not kept.

Column: 41598_2023_46729_MOESM4_ESM.xlsx-Table_S1-Table_S1_The_gene_sets_used_in_this_study_for_marking_each_tumor_microenvironment_TME_infiltration_cell_type
Caption: from the research of a previous published article by Charoentong et al. (Supplementary Table **S1**)  Supplementary Tables
Genes (653): SPCS3, COL23A1, GPT2, FURIN, UPK3A, FOXP3, FOSB, MGAM, HSPA6, UPP1, CD3D, ICAM2, CCL21, LGMN, CLEC10A, FPR1, HLA-DQA1, BASP1, AMPD2, SAV1, OGT, GPR18, SLA, TNFSF14, CENPF, PSAP, TNFRSF6B, PRSS23, TSLP, RAB38, S100A8, GNAI1, NAA16, RCSD1, CD53, BTN3A2, BCL11B, CLEC9A, CSF3R, ADAM28, C1orf54, SIGLEC10, RAB27B, TNFAIP2, ILDR1, CYRIA, FUT5, CD1D, ENC1, PELO, MARCO, ITGAL, CEACAM3, DAB1, OFD1, B3GALT2, LIPA, FCRL5, DYRK2, FCGR3A, FCGR2A, CTBS, F12, CD180, SIGLEC8, DGKH, BTN2A2, CSF1, GLS2, PIK3IP1, CCL13, IARS1, ADAMTS3, THBD, HSPB6, SIGLEC9, GBP3, GZMH, XPO6, EMP3, CDHR1, KANK2, AMT, PKD2L2, RNASE2, FGF2, VCAM1, TMED2, BRIP1, GRB2, LCORL, FCGR2C, FN1, HS2ST1, BCL6, CNR1, IL10RB, BST2, CD69, FUCA1, SIT1, HSPA4, ATP5MG, KRT23, ABTB1, ETS1, PTGES2, CD59, CAPZA1, PRDX1, GABARAP, RBMS3, TAGAP, SH3KBP1, TXNIP, LMNB1, MC5R, ALCAM, FFAR2, CXCR1, GASK1B, KDM4C, CSE1L, TREM1, CD3E, NOTCH3, IL12A, CD209, PNPLA6, CREB3L4, PRC1, KNTC1, ALDH9A1, CAPG, KLRG1, FCAR, YBX2, DAZAP2, PLAU, CRTC2, AKNA, TOGARAM2, IL17RC, NRP1, EMP1, RAET1E, C1QB, CDH2, LAMP3, IL3RA, GEMIN6, FCGR2B, RRAGD, GNG7, PDCD1, LTC4S, CSNK2A2, GSTA4, BLK, CD52, ANK1, CDH3, ITGA9, FST, IL2RB, S100A9, CCR9, ANXA5, HNMT, KIF11, CHRM3, METRNL, PSAT1, CDC7, F11R, ST8SIA4, SLC25A37, ADAMTS12, ABCD1, KIR2DS5, FABP5, DAXX, HLA-E, S100A12, CTSS, MICB, SH2D6, CMA1, ITK, ATP6V1B2, IL26, CTSD, NUF2, CD38, NCF1, CD33, IL18BP, HAL, SKAP1, CHST12, CCNB1, SLC35B3, C2CD4A, NPL, CCL18, CCL26, RDX, IRF1, CCT6B, GATA3, IGFBP5, GFPT2, CD6, MLST8, SLC7A7, CPM, ITGB4, FADD, DDX17, ZCCHC2, METTL21A, PQBP1, CREB1, GRIN1, GAB3, MARCKSL1, SPP1, ITGAM, P2RY10, MBP, TREML4, AIF1, CASP5, RRP12, CD101, B3GAT1, HIGD1A, DLL4, CD22, GATA2, CSF1R, MDH1, RGS1, CTSZ, RETNLB, ADA2, RNASE3, DCAF12, ABAT, P2RX5, GREM2, COL5A3, CXCR4, GZMK, CD27, C5AR2, ACTR3, CD200, RNF125, RUBCN, C1GALT1C1, UBASH3A, CDK5R1, MAN1B1, CPA3, MOCOS, TACSTD2, SLC15A3, CSTB, IGF1, PDCD6, CHST15, LILRB5, LGALS1, AKT3, CDA, STAP1, GPR65, RPL37A, ITGA2B, CD83, IFT80, IRAG2, FCRL2, NCR2, IL32, ITIH2, CXCR6, LONRF3, HDAC9, CCR7, PSMC4, AXL, KIR3DL1, TIMM13, CD2, DRC2, ASGR1, DAPK2, OSBPL1A, NKG7, SRA1, DOC2B, SIGLEC7, RNF141, KIR2DS4, GNLY, NIBAN3, RGS16, MNDA, FES, TNFRSF10C, LRP1, GMPR, RTKN2, NFATC2IP, STAB1, GPRC5C, PTGER2, ITGA4, C1QC, LILRA5, IL17RA, GPR137B, CCNA1, BCL2, SELL, CD207, MYL6B, MPL, CA2, CD302, ADGRE3, BBS12, ATP6V1A, TMBIM6, ISM2, RALB, TIGIT, WNT5B, PROK2, ELMOD3, UBD, PLEK, CCL1, C2CD4B, CLEC1A, HSD11B1, KIRREL3, CCL5, ATP5F1B, NCR1, FUT4, CD86, CARD8, CFL1, LCK, CCL3L1, SAMSN1, RPS24, FRMD4A, EIF1, CD40, PTRH2, ST3GAL6, PDPN, SYNM, MICAL3, HELLS, SIGLEC5, MMD, DHFR, NRP2, DBNL, CCL23, BIRC3, CYTH1, PDIA4, PARVG, NCAM1, KLHL21, AKR7A3, CD14, CTPS1, IKZF1, FERMT3, CD96, CCL3L3, CD72, IL21R, CBX6, CD151, HRH1, KRT80, IL17C, CD300LF, MMP25, ARHGAP15, MS4A2, EXOC6, NOS2, DNAJC12, SNURF, CALD1, HAVCR1, CD4, EIF3M, HLA-DQA2, KLRF1, ABCA1, PDCD1LG2, DYNLL1, MMP15, FCRL1, RPS7, EVI5, HLA-DOB, SLC18A2, EGR3, HOXA1, CRTC3, EXO1, DACH1, CD8A, ACTG1, CREB5, IL17RE, PHRF1, CSRP2, CD68, IL4R, TLR8, CR2, CDC5L, FRAT2, TREML1, CD70, LRRC32, CLIC3, FGF18, FCRLA, CEACAM8, IGSF6, GPSM3, MS4A1, TRAF3IP2, GPR27, MICA, CD3G, AHCYL1, IDH3A, NME8, CLEC5A, DDX55, CRTAM, PDE4B, CNPY3, TYRO3, LDB3, IL17F, L1CAM, CNR2, PTGDR2, TRAT1, DLC1, TBX21, CLEC17A, ENTPD5, KRT86, LST1, C5orf15, FCGR1A, STEAP4, ERBB3, GATM, ADAM8, VNN1, CAMTA1, CXCR2, ZAP70, DPP4, KIR2DL3, AIM2, TRAF1, MS4A6A, TNFRSF17, BTNL8, SERTAD2, CD7, BIRC5, RPS9, KIR2DS1, CSF2, ABCB1, SELE, CETN3, CDC25C, CD300LB, ARL1, LRRC42, HTR2B, RAE1, CFHR3, CD48, CNPY4, APOBEC3A, CD79B, ASGR2, CRYBB1, NUCB2, LAIR2, KLRC1, IL17A, MPZL1, FZR1, ADGRE1, DUSP2, SIRPA, ATP5F1A, B3GALNT1, SDCBP, CSF2RA, TEX264, PILRA, CYP27B1, COX7A2L, C1orf162, SMCO4, ENG, ADRM1, STAC, ACP5, IL23A, MAK, MRC1, CD37, ANKRD22, FASLG, CCL20, HIVEP2, CCR2, IL5RA, COL4A4, VNN2, MFAP3L, RETREG1, DUSP14, PDE6C, ICAM3, CTSG, CCDC88A, HUNK, CD109, HS3ST1, CYP27A1, FTL, MAPK7, PTGS2, MAGED1, AHCYL2, RHOA, MSRB1, CD84, DAB2, TCL1A, CYBB, INKA2, CFP, ATIC, CLEC4A, DEPDC5, HDC, CD19, CD47, ALDH1A2, FBXO30, ZEB2, EIF4A1, ASB2, GPR25, ARHGAP25, PLA2G4A, P2RY14, PORCN, GIPR, KIR2DL2, BACH2, ESCO2, CLIC2, GPR183, MMP12, ALOX15, DUSP6, SLC6A4, CCL4, CEBPA, CD36, THUMPD2, ACADM, DAPK1, ALDH3A2, FOSL1, RAB1A, CLEC7A, SPIB, TNFRSF1A, SELP, CXCL1, SLAMF9, LAMC1, FCRL3, SEC14L1, INPP5F, MINPP1, FCN1, HVCN1, IVNS1ABP, AQP9, CLTB, KLHL7, TNIP2, CCL14, SP100, FPR2, KIR2DL1, BST1, LAMP2, FSTL1, FZD2, TREM2, HDGFL2, GZMA, PTGIR, KIR2DS2, GPX1, AHSA1, DPYD, S100A4, CSTA, CLEC4C, PHLDA1, HEY1, FABP1, HK3, RYR1, NR4A3, KIR3DL2, TMPRSS3, IGF2, CDK5, PNOC, BCL2L1, DLEU7

Column: 41598_2023_46729_MOESM4_ESM.xlsx-Table_S2-Table_S2_Summary_of_23_m6A_regulators_included_in_this_study
Caption: from the research of a previous published article by Charoentong et al. (Supplementary Table **S1**)  Supplementary Tables
Genes (23): YTHDF3, LRPPRC, RBMX, ZC3H13, YTHDC2, RBM15B, METTL16, YTHDF1, METTL14, YTHDC1, RBM15, HNRNPA2B1, YTHDF2, ALKBH5, VIRMA, METTL3, HNRNPC, WTAP, IGFBP1, IGFBP2, FMR1, IGFBP3, FTO

Column: 41598_2023_46729_MOESM4_ESM.xlsx-Table_S3-Table_S3_Prognostic_analysis_of_m6A_regulators_using_a_univariate_Cox_regression_model
Caption: from the research of a previous published article by Charoentong et al. (Supplementary Table **S1**)  Supplementary Tables
Genes (22): METTL14, FMR1, IGFBP1, YTHDF2, ALKBH5, VIRMA, METTL3, IGFBP3, IGFBP2, LRPPRC, METTL16, HNRNPA2B1, RBMX, YTHDC1, FTO, WTAP, YTHDF1, YTHDC2, YTHDF3, ZC3H13, HNRNPC, RBM15

Column: 41598_2023_46729_MOESM4_ESM.xlsx-Table_S4-Table_S4_Spearman_correlation_analysis_of_the_23_m6A_regulators
Caption: from the research of a previous published article by Charoentong et al. (Supplementary Table **S1**)  Supplementary Tables
Genes (16): HNRNPC, FTO, METTL16, HNRNPA2B1, YTHDF1, METTL3, LRPPRC, YTHDF2, YTHDC2, METTL14, YTHDC1, VIRMA, YTHDF3, ALKBH5, RBMX, FMR1

Column: 41598_2023_46729_MOESM4_ESM.xlsx-Table_S4-Unnamed_1
Caption: from the research of a previous published article by Charoentong et al. (Supplementary Table **S1**)  Supplementary Tables
Genes (16): RBMX, METTL3, VIRMA, WTAP, YTHDF3, HNRNPA2B1, ZC3H13, METTL14, METTL16, YTHDF2, YTHDC1, FMR1, HNRNPC, LRPPRC, RBM15, YTHDC2

Column: 41598_2023_46729_MOESM4_ESM.xlsx-Table_S10-Table_S10_Identification_of_m6A-related_differentiated_expressed_genes_DEGs_among_3_m6Aclusters
Caption: from the research of a previous published article by Charoentong et al. (Supplementary Table **S1**)  Supplementary Tables
Genes (183): SOX6, VPS37D, NXT2, MYEF2, KCNS3, TCF12, FSTL4, IGSF10, SPAST, ARK2C, THSD7B, INPP5J, ZFP30, METTL14, ROBO2, RIF1, IGFBP2, MYCL, ACVR2B, RNF43, SNX4, SLCO3A1, NRCAM, CX3CL1, ZSCAN26, SLC71A1, NLRP3, SCARA3, LMO4, HEY1, FAXC, YIPF6, SCUBE2, SBNO1, SIX1, NPTXR, JAKMIP3, IGFBP5, SLC4A11, SPATS2L, TTC39C, SUPT7L, CBX6, NEDD4L, GRHL2, NEK1, RAP2C, ZNF658, PRKAA2, IGSF11, PDZD11, PSMB8, CEP126, SORL1, LRCH2, WBP1, ROBO1, FAM20B, GFRA3, LEF1, GCFC2, TSLIG2, UBE2W, CLASP1, CBX2, CBX1, SRGAP3, ARL6, TCF20, ZNF184, PLCL1, CHST9, TAP1, ZNF74, HLA-E, LACTB, BOD1L1, CACNA2D4, ADGRB2, KAT6B, ADAM23, LUZP2, ZNRF3, DMRT2, SETD4, MCCC1, DLX4, B4GALNT3, KLF15, FBLN1, STOX2, FCHSD2, HNMT, PUM2, BNIP2, IFT38, LONRF2, POLDIP3, LYPD6, REL, SLC6A6, HLA-C, ZYG11B, SMO, AUTS2, KIAA1586, DIPK2A, MEIKIN, CHST15, VAMP3, IFT57, FZD10, EHD1, RNF8, PRRC2B, ZKSCAN4, SCUBE3, FAM117B, PGAP1, PLEKHA5, IFNGR1, TYW5, PLCB4, TMEM14A, COMMD2, ARL13B, WDR72, TMEM39A, FOXP2, CAMSAP3, PSMB9, MEGF9, PLSCR1, SLC7A7, PDS5B, FUT1, RSRC2, CRTAM, HDX, MATN2, CDCA7L, TSHZ2, ETNK2, DDX46, MORN4, ZSCAN12, ARHGEF26, CNBP, IGSF9, PBX1, TCTN1, TXNDC15, SHISA6, RASGRP3, PRKX, BBX, KLHL13, SSPN, ARHGAP24, TNPO1, SOSTDC1, FOXB1, FBXW2, LIMS1, SDK1, EPHA7, PRR3, ACOT9, HLA-B, B4GALT4, SEMA6D, HLA-F, FZD7, SEC62, ARID4B, KAT14, HPS5, ZNF524, OXGR1, ARHGAP18, NPHP1, FUBP1, ABCC1
